Paper: PMC9499459
Source: Rummagene, which extracts columns of genes from supplementary tables. Genes are given as human symbols even where the study used another organism, and not in the table's order.

Column: ijms-23-10224.nxml--Host_Regulatory_Factors
Caption: to regulate ZBP1 signaling to ensure pathogen replication or immune homeostasis (Table 1 and **Table 2**)  The host proteins regulating the ZBP1 signalingAIM2TRIM34CASP6PUMAADAR1RIPK1SETDB1tRF3-Thr-AGT
Genes (7): ADAR AIM2 BBC3 CASP6 RIPK1 SETDB1 TRIM34
